Gene lists read by software from the paper's tables and supplementary files (Rummagene). Names were converted to human gene symbols, whatever the organism studied; row order is not kept.

Genes (19): AVEN, CACNA1C, CCSER1, CDH6, CSMD1, DEF6, DPP6, ERO1A, JAKMIP3, MMP13, NCS1, PLPP4, PLSCR2, SSU72, THBS4, THRB, TRAP1, TRMT13, ZIM3
Column: 12931_2024_3088_MOESM2_ESM.xlsx-Supplementary_Table_2-Unnamed_3

Genes (33): CACNA1C, CDH6, CHRM5, CYP2E1, DEF6, DIAPH3, DNASE1, DPYSL4, ERCC6L2, ERO1A, FBN2, FRMD8, GOLIM4, GPD2, GRID2, HOXD1, JAZF1, LZTS1, MMP13, NCS1, PAXIP1, PLPP4, PLSCR2, QPCT, SCAND3, SORCS2, SSU72, TGFBR2, THBS4, THRB, TMEM17, TRMT13, ZIM3
Column: 12931_2024_3088_MOESM2_ESM.xlsx-Supplementary_Table_2-Unnamed_4

Genes (40): ABLIM2, ACSF3, ARPC1A, ASIC2, CABP1, CACNA2D2, CBLB, CD8A, CDC42BPB, CREBBP, DLL3, FASTK, FDFT1, GALNTL5, H3C2, HSPA4, IPPK, KCNH1, KIF26B, KLHL28, MEPE, MLXIPL, MUC3A, PARD3, PRKAG2, PTPRN2, RCN1, REEP6, RNF19B, RPS5, SETBP1, SIK3, SLURP1, THOC5, TUFT1, WEE1, WNK4, ZFPM1, ZNF496, ZNF514
Column: 12931_2024_3088_MOESM2_ESM.xlsx-Supplementary_Table_3-Unnamed_3

Genes (64): ABLIM2, ACSF3, AMN, ANO1, AP5B1, ARPC1A, ASIC2, AXIN2, BARHL2, BHLHE40, CABP1, CBLB, CD8A, CDH4, CREBBP, FASTK, FDFT1, GADD45B, GALNTL5, GSE1, H3C2, HHAT, HSPA4, IL17B, IL6ST, INSC, IPPK, KIF1A, KIF26B, KLHL28, MEF2C, MEPE, MKI67, MLXIPL, MRPL19, NUDT4, PARD3, PLXNA1, PRKAG2, PTPRN2, RCN1, REEP3, REEP6, RNF19B, RPS5, SELENOV, SETBP1, SIK3, SIVA1, SLURP1, SRPK2, TDRD3, THOC5, TMEM115, TRIQK, TUFT1, WEE1, WNK4, ZBED3, ZFP42, ZFPM1, ZNF496, ZNF514, ZNF527
Column: 12931_2024_3088_MOESM2_ESM.xlsx-Supplementary_Table_3-Unnamed_4

Genes (16): ADGRG6, AMZ1, CACNA2D3, CITED2, DMWD, EEFSEC, HSPA4, ITGA1, MFHAS1, MICAL3, RFX6, RIN3, SLMAP, THSD4, TNS1, ZKSCAN1
Column: 12931_2024_3088_MOESM2_ESM.xlsx-Supplementary_Table_4-Unnamed_3

Genes (9): ADGRG6, FLNB, HSPA4, ITGA1, MGLL, THSD4, TTYH3, WNT5A, ZSCAN21
Column: 12931_2024_3088_MOESM2_ESM.xlsx-Supplementary_Table_4-Unnamed_7

Genes (6): ANO1, AP5B1, INSC, RCN1, SIK3, WEE1
Column: 12931_2024_3088_MOESM2_ESM.xlsx-Supplementary_Table_5-Unnamed_5

Paper: PMC11724436
